Paper: PMC9463158 (part 1 of 2)
Gene lists read by software from the paper's tables and supplementary files (Rummagene). Names were converted to human gene symbols, whatever the organism studied; row order is not kept.

Column: 41467_2022_32782_MOESM5_ESM.xlsx-S1-Supplementary_Data_1_Gene_signatures_by_gene_names
Caption: Interestingly, FAP was recently identified as a marker specifically expressed by BC CAF-S**1**  Supplementary Data 1
Genes (160): HAS2, PTHLH, STK17B, DOCK10, HIC1, GRB14, HIVEP2, LIF, CDH6, SLC35F3, VEPH1, PMEPA1, DDX10, SETBP1, WNT2, OSGIN2, SEMA7A, SYNE1, TNC, RYBP, FOXP1, PRR5L, EDN1, GOPC, EPHA4, AUTS2, CALD1, KDM6B, ZNF365, LMCD1, TUFT1, PLEK2, GZMK, FNIP2, FBXO32, MEDAG, PKNOX2, FRMD4A, RASD1, ESM1, BHLHE40, CCN2, SKIL, PPP1R14C, SORBS2, MEOX1, MBOAT2, LMO4, KDM7A, SPSB1, EGR2, LRRC8C, STEAP2, SLC35F2, DAAM1, GAS1, PIK3CD, CAVIN4, DLX2, RASL12, SNCAIP, E2F7, FUT4, NKX3-1, CNTN1, JUNB, CLDN4, ELMOD1, MEX3B, SLC19A2, ANOS1, SOX6, MEGF9, NET1, MTSS1, ODAPH, KANK4, PDLIM4, NUAK1, PALLD, INHBA, SMAD7, PRR9, FLT1, SNX30, SDC1, CHST11, STK38L, NREP, SOX4, COL10A1, TBX3, TNFAIP6, HEY1, JARID2, BPGM, TRIB1, KLF7, EFNB2, PLAUR, CILP, VEGFA, ARHGEF40, PDGFC, ARHGEF3, PODXL, TIMP3, COL27A1, CNNM4, C3orf52, RHOU, PGBD5, CLDN14, IFIH1, PGM2L1, TAGLN3, RASGRP3, APBB2, GPR161, NEDD9, FGF1, KIAA1755, F2RL1, WNT9A, S1PR5, IL6, NOX4, NGF, TGFB2, TSPAN2, FN1, TSHZ3, CEMIP2, DACT1, PELI1, CALB2, ANGPTL4, IGFBP3, HBEGF, PTGS2, HS3ST3B1, PLCE1, ITGB6, CACHD1, IL11, PDPN, SERPINE1, GPR183, PRDM1, VMP1, PCDH9, SLC46A3, MSX2, DHRS2, FGF18, YIPF5, ETV6, CDKN2B, GADD45B, MSC

Column: 41467_2022_32782_MOESM5_ESM.xlsx-S1-Unnamed_1
Caption: Interestingly, FAP was recently identified as a marker specifically expressed by BC CAF-S**1**  Supplementary Data 1
Genes (75): PIK3IP1, BMP1, CDYL, PRKCD, TIAM1, APOD, MB, ABCC4, TIMP1, ABHD2, AQP3, FBXO11, JUN, ATP1B1, LMCD1, RASGRP3, CST6, TMOD1, ANXA5, NPTX1, DIXDC1, TSPAN13, KCNK1, RBPJ, PKIA, TNFSF4, CD83, CD96, SLC5A3, IL1RN, MAP4, ALOX5AP, MXRA7, GEM, SLC1A4, SERPINE1, PLAU, ZNF365, APOBEC3G, IL7R, LDLRAD4, EGR2, NR4A3, S100PBP, RGS16, EEIG1, CRIP1, LRBA, NMB, ITGAV, ITGAE, CLIC4, LRIG1, ZBTB18, AHCYL2, SOX4, RAB31, ATXN1, EVI2A, KLF10, CXCL13, MYH6, IL9, HLF, DCLRE1C, CCR4, PLPP1, PPARG, TFEB, SYNJ2, INPP5F, GPR35, KLF7, ADO, RIMS3

Column: 41467_2022_32782_MOESM5_ESM.xlsx-S1-Unnamed_2
Caption: Interestingly, FAP was recently identified as a marker specifically expressed by BC CAF-S**1**  Supplementary Data 1
Genes (1096): MIA2, TRPM3, NMB, PTPRZ1, ST8SIA2, HOXA3, ARMC8, DIXDC1, GPRIN3, PDLIM4, BTG1, PLEKHA5, PCOLCE2, PCMTD1, FOXG1, NEB, SCCPDH, TONSL, PACSIN3, TBC1D8, ZBTB16, SEMA3C, ARL5A, SPTBN1, NCEH1, USP53, LRPAP1, ADAMTS18, CNBD1, RASGEF1B, SPATA6L, RNF166, RP1L1, ID1, IL3RA, FNDC3B, ABHD2, APBB1IP, MARCHF3, GPR84, TRIO, RUNX1T1, MCRIP2, FST, TSKU, TENT5C, HRK, CLVS1, MELTF, SPATA12, RALA, SLC34A1, PRY, SLC24A2, TMEM234, TRIM36, PTGDR, GNG11, CCDC9B, MPP7, GOLT1A, TM6SF1, BIN2, PGLYRP2, MBD6, OGFOD1, ITGB3, TLR3, TFAP2C, ACTN1, SAE1, RIPOR3, KRT222, OSM, SPINT1, PPM1H, KCNH3, TMTC1, LAIR1, TMEM51, SH2D3C, CAMK4, NPR1, ITPRID1, ELL2, RWDD2A, ST8SIA1, PALM2AKAP2, ZFYVE19, DCSTAMP, FTCD, TCTN2, TMED5, ERMP1, ARPP21, LARGE1, OLIG2, COQ2, ADAMTS19, MYOZ1, ROCK1, CYTH3, SOX18, SPRY1, GLCCI1, SLC35F1, ZNF124, IL1B, SARDH, MID2, SPACA9, GAL3ST4, SBNO1, DGAT2, SLC31A1, EBF1, IL18RAP, MFAP3L, GKAP1, SERHL2, SLC39A12, CYP2F1, SNX7, RHOH, AKR1C1, VCAN, HECW1, CEACAM7, SIGLEC8, NSUN7, MME, OCIAD2, DPY19L1, AGAP3, SYNPR, ZFP36L1, CYP19A1, CEACAM21, MYH8, MAPKAPK2, DCLK1, MMP8, FGD6, SULF1, TP53INP2, HCFC1R1, ABCG2, SH3RF3, ID3, C3, CPE, LTBR, GPR26, SLC8A1, ALDH2, TPM1, TRIM2, MAP4K2, ANG, CAMSAP3, KRT13, PM20D2, MSTN, FGF18, SLC45A3, STRBP, IFIT3, MAPK13, TRMT1, PRLR, AQP9, GCSAML, EML4, FKRP, WNT4, SLC22A4, ST14, ANKRD29, PRIM2, MRO, BTBD19, SLC5A12, APCDD1, BPY2, GNRHR, FNBP1L, DHX58, QPCT, GNB4, SPAM1, CLDN12, MLPH, FZD10, CHGB, NTRK2, ATP11B, OR10D3, TRIM62, FHAD1, OR51E1, KCNIP2, DBF4B, ITGA2, THBS1, CMTM1, PLAUR, PRSS21, CLDN23, FNDC5, ZFP41, FABP6, SEMA6B, LSR, FPR3, CLP1, C10orf95, NCOR2, CDK3, FAM110B, CLDN11, IRS1, RGS1, UPP1, ISM1, LTB, CHD9, TLX3, ATP9B, NUPR1, HAPLN1, BSND, PTPN22, SMURF2, ADGRF1, BEST1, ZAN, G0S2, SLCO2B1, PRR15, RABGAP1L, PKD1L2, NKG7, RAB3B, UNC13C, SLC68A1, GPD2, TFCP2L1, GABARAPL1, RAI14, TUBE1, DDX52, THEM6, ACKR3, PARVA, IL33R, CPD, RB1CC1, PDE4DIP, CNKSR3, COXFA4L3, TANC2, ATP8B1, TCEAL9, GPC1, UBE2E1, PHACTR1, PLXDC2, EPB41L5, GUCA1A, TGM2, INAVA, AQP3, PRR5L, CDC25A, ZNF281, PARP10, SLC35D2, BLOC1S2, FADS3, MEX3C, ZNF532, CENPA, TMEM52B, KL, GARIN3, TCEAL3, COL8A2, ORAI2, SORL1, KLHL6, SLC23A3, PRSS8, NOS3, HMGB3, CD151, PKHD1L1, ASRGL1, SDS, PAQR5, KLF15, STRIP2, TANC1, P2RY11, SGCB, ZNF549, SOX11, PARPBP, MFGE8, AKR1C3, SLC22A5, BCL2L2, MTMR3, PKD2L1, TPD52, TNFRSF12A, PTK2B, ZC2HC1A, PHLDA1, NPTXR, SH2D1B, ATP10A, MSRA, PKIA, HBEGF, KCNC3, MACROH2A2, EYA2, PPP1R9A, CLDND2, SRARP, CDS1, CD109, MNDA, SAMD11, PTTG1, LIMS1, SEMA6A, IL4, FOXQ1, STOX2, YPEL2, EPB41, SLC22A15, APBB2, ALK, NDUFAF5, ITGAV, ACER3, EDN3, NUP62CL, RUNX1, SLC7A1, APOC2, CDK5RAP2, DNM3, COL22A1, PNPLA3, SH3BP4, DGCR6L, RUNX2, LRATD1, CADM1, TRIM50, HES1, PCBP3, SLC44A2, MSR1, PLAAT3, CSN1S1, IQCH, EHD2, NR4A3, STOM, USP46, RGS6, SOAT1, STEAP3, PTPRD, KLF12, KRT7, DLL1, DUSP1, ENG, BRSK1, OR10H3, LMX1A, TIAM2, SERPINE1, JHY, DOCK4, DDX3X, GPR25, SERPINB11, MAPK8IP3, ZNF555, MYO6, ID2, MINK1, ADCY2, ALDH1A1, HS6ST3, TNFSF13, PRDM14, PARD3B, MTUS1, CRMP1, POU2AF3, S100A2, SLC46A2, SEMA4B, CST6, FANCC, ZC3H12B, GRAMD1B, FBXO9, IFNLR1, ENOPH1, CDH1, LFNG, HAMP, HPGD, ARHGAP11A, CYP27A1, ANK1, RMC1, ERLIN1, BACH2, HIVEP3, GH1, FZD4, FAM178B, KLHL11, SDSL, PDCD1, ATP6V0A2, TPD52L1, SLC27A2, TTC12, NUDT22, UTRN, ARID3B, ESR2, KLHL23, NEK6, KRT38, ANOS1, NMBR, BTC, ZNF79, VASH1, FANCI, ARL4A, PHYHD1, PNKD, GLDN, RALGPS2, B3GNT5, PTGER3, CADM4, MS4A12, SOX4, UBXN2B, IL1R2, VSIG10L, RRAD, IGF2BP1, CCDC88A, FZD7, TPMT, SS18, SMAD6, PDK4, ASIP, PEX2, S100A11, RASSF8, ITGA5, GSN, EN1, CHDH, TAGAP, AKR1C2, PCDHB2, KLK2, TNFSF14, ASF1B, TCF21, SMURF1, NLRP12, MAEA, CEP89, MAP1LC3A, GADD45B, WLS, RIF1, UNC5B, N4BP2L1, SMCO4, SLC35F4, HTRA1, HP, TSPAN3, ZNF589, WRNIP1, LONRF3, ELK3, KIF23, DPH3, LHX6, DPYSL3, LRRC1, PHC2, CXXC4, SRRM3, NCR3, LHFPL2, PSME4, JADE1, TMEM223, L3MBTL4, CAMP, UTY, SPATA2, MAP3K7CL, SPAG1, ATP13A3, THBS3, A2ML1, SLFN5, DENND3, ERRFI1, AGRP, TMEM185A, ARHGEF19, RBP4, SLC25A35, SV2B, LYSET, FCGR3B, SOCS6, CAPN9, RHOBTB2, GBP6, VRK3, SKI, ZNF800, SLC6A8, RFFL, FMNL3, PROC, CYLD, MYADM, SPDEF, ITGB1BP1, HNF4A, CRX, KANK4, CDKN1A, CXCR6, IL17RB, ADAMTS2, AMBRA1, SDCCAG8, GLTPD2, MGST1, DDX28, MEF2A, IL27RA, ULBP2, BLMH, PDLIM7, EWSR1, CAPN5, SMAD7, CASZ1, TREM1, CXCR4, SPIRE2, ATP2B2, CKLF, DIRAS2, MTHFD1L, KCNJ8, SYT14, OLR1, DAPK1, CDK14, CLDN6, FOS, SLC10A2, SLC35D1, SNX10, JAG1, CDK1, NEDD9, EMC3, TTC6, SPP1, FPR1, PPT2, MXD1, HTRA4, RHEB, SLC29A1, SCML4, CEBPA, VEGFA, SLIT3, IQCF3, APOBR, CIT, PGP, SCGN, IQGAP3, PPP2R2C, TMEM163, ERN2, CCL7, GDF5, SLC6A12, MDFIC, MAN2A2, PMEPA1, PTH2R, ABCD1, PPIH, CILK1, SLC6A15, RNF183, RMDN3, CYB5A, DRC9, TMEM144, MRPS12, MYOZ3, PRAM1, SSH2, RREB1, DSTN, ASB15, SPATS2L, AK1, GAS2L1, FAM241B, LDB2, EFCAB5, MASP1, MBD4, PHGDH, SH3GL2, NRK, AMIGO2, GRAP2, TRA2A, BOLL, TPSB2, DNAAF11, DNAAF4, ENO2, VWF, MAMLD1, TRAF3IP2, TGFBR1, KIAA1217, FBXO32, DPP4, TLE3, LIPJ, ADAM9, SLC36A4, SLC16A3, CAMK2N1, LDLRAD3, ZNF687, MAOA, PECAM1, HIPK2, LAMC1, TGM5, RAPGEF3, RGL3, B3GNT7, CXCL14, CADM2, RGS12, TBC1D10C, CHD3, TBC1D16, GCHFR, CARNS1, NIFK, RAB23, PDE1B, TTC7A, GABRA1, HES5, RSPO2, AXL, S100A8, WIPI1, SVEP1, MBOAT7, SYDE1, DOCK9, LAPTM5, PCNX1, TPST1, POU3F1, HDGFL3, TRNP1, PXN, TRIM58, PDXK, DENR, UBQLNL, SLC6A4, FBLN5, IL1A, GLRX, TFR2, CLEC5A, AK7, AICDA, ALOX5, SLC11A1, SLC1A2, NEK11, FKBP1B, OLFML2B, ZNF552, PPIF, ADAM12, TSPAN17, OLFML3, TFEB, TIAL1, CARD11, IL40, LMTK3, SLC24A1, TOPORS, RGS8, RHOB, GULP1, DDA1, GATA4, CLCN4, EPAS1, SLC43A3, C15orf62, CCDC177, CLPS, MOAP1, MMP7, ABTB3, GLI3, CLIP3, MEX3D, TGIF1, JPT1, TACC2, NT5DC4, GAD2, TSPAN5, SYT5, POPDC3, FDX1, CDKN1C, MMP19, ENO3, ABHD8, AZI2, P4HA2, FHL3, BUB1, TNFRSF10D, FKBP15, SLC44A5, ARFGEF3, NPR3, BNC2, GPCPD1, ABHD5, ACADVL, GON7, CYP2W1, BTNL8, PTPDC1, LTB4R, MBNL1, NKTR, SIM1, MTMR11, MAPKAP1, TP53I11, APOL6, ERBB3, PCED1B, XPO1, SP100, CYGB, MET, NDP, IL18BP, RIN3, RDH12, VDR, SLC31A2, ZNF627, PEX14, CCDC68, ZNF451, ECE1, FFAR1, CD300LF, ZEB1, CEP170, FSTL5, OBSL1, TNS1, MAST3, TFAP2B, TP63, GPR37, PSEN1, NUSAP1, SLC41A1, TRAIP, FCRL1, GLUL, ARFGEF2, FLRT2, AREG, NSFL1C, DENND1B, AMPH, KLF10, KCNK10, LARP6, CNIH4, FMNL2, HSPG2, APOE, MIA3, DLC1, ALOX5AP, SYT2, HS3ST5, CEP57L1, MAP3K2, CFAP44, TAS2R4, ODAD1, KCNIP4, RNF17, ZNF527, SH2D4A, HEATR9, KCNK13, FARP1, NLRC4, ATP23, DISP1, TSPAN2, MRC2, GARIN1A, CELF6, KLHL29, RGS16, SPHK1, ANO4, ST3GAL6, SMIM21, TDRD9, POSTN, TEX14, MAPK8, GPX3, ADAM17, IL1RAP, EDNRB, IGFBP4, SLC9A5, CNTN5, DNAJC6, LYPD6, ELOA2, SLC25A30, GRAMD4, ATOH8, ZNF608, REPS2, SOX1, CPEB3, NPAS1, SPOCD1, TPSAB1, ZNF81, FBXL17, SLC4A11, SPINK5, BMX, GPR34, ST18, FLCN, TSPAN13, ADGRA3, UNC80, HPS4, ABLIM3, XYLT1, NR4A2, TASP1, DNMT3B, TLR7, WHRN, SLC25A37, PHTF1, ICOSLG, FAM89A, LTA4H, APOC4, FGF7, CELSR2, TMEM207, ABCC3, DMD, HOXC10, DHDH, MAP9, SLC5A7, SKIL, APOA2, CES1, SLC16A8, BLID, BRD10, PLEKHA7, OR4D2, IER5L, PDE4B, IFIT2, ANGPT2, VSIG1, PNPLA7, TMEM54, LRRC32, MMP14, SERINC2, ADARB1, LIPG, DCUN1D3, FBP1, CCR7, TBC1D2, TRIM55, CDH23, PALD1, IL7R, ITGA9, PYROXD1, BCAS4, DAB2IP, SYTL3, TMCC3, RNF6, ACVR1B, EVX1, PLOD2, PSG7, LRRC27, GRB10, LPAR3, ZNF618, SLC16A6, GAPT, CCDC157, DEFB124, CRTAC1, VPS45, ADAM8, ARL9, SDC1, MERTK, DIO3, LYNX1, TES, CD1D, ALX4, ERGIC1, ATP9A, AGMAT, ESR1, TNXB, IL18R1, HSD11B2, EHF, FOXD4, PSEN2, SMIM3, STOX1, DKK1, SLC16A10, MYOZ2, BHLHE40, PSPH, MYH10, MCEMP1, CCDC40, SNTB1, PLCG1, CFAP157, CD58, PPARD, CHERP, PPOX, PDPN, LRRC43, N4BP2L2, HAL, MRE11, RNFT1, GALNT2, PRPF40B, LRATD2, WDHD1, SEC22C, ADM, MAB21L1, GCG, STX6, TYRO3, CCDC125, ZNF540, UNC5C, FGFRL1, CCDC63, SCD, ASGR1, TOP2A, NKD1, FURIN, GPD1, RNF213, PAPOLB, MLIP, DDHD1, ARID5B, CNR1, OPALIN, ECRG4, PTPRM, SOX6, SUCLG1, SEMA7A, TMEM38B, PAPLN, DYNC1H1, KRTAP11-1, DEUP1, PRRG4, DUSP16, FRY, SYTL1, SAMD14, HRG, OR1J4, GGT7, USP22, AQP11, APOC1, TGM4, B3GALNT1, GPR157, LCK, NOP53, GPX7, DENND5B, MCOLN3, TNNT2, CALHM3, AREL1, AGPAT2, KCP, COX15, BLM, WNT5A, MMP2, SPRING1, RIT2, KLF14, ALDOB, BEAN1, ABCG1, HOXB8, OOSP2

Column: 41467_2022_32782_MOESM5_ESM.xlsx-S1-Unnamed_3
Caption: Interestingly, FAP was recently identified as a marker specifically expressed by BC CAF-S**1**  Supplementary Data 1
Genes (834): PALLD, TMEM267, LTBP1, KPNA1, SAMD9, SLC35D1, SULF1, KMT5A, GALNT2, BGN, RAD21, SLC35A3, COL8A1, CREB1, ABCB1, SNX4, PDCD4, LRP12, EFCAB14, SERBP1, ATP2B4, SLC39A6, IL33R, PRKACB, PSAT1, RANBP2, BMPR2, PDLIM5, COL4A2, WWTR1, CLDND1, NRP2, EDC3, DAB2, GPD2, HMOX1, VPS26C, TMX1, SSB, EPB41L5, TANK, SNAPC3, SMARCC1, MYO9B, PLEC, ARPP19, AGFG1, PTPRO, YIPF5, CLCN3, NOTCH2, LAPTM5, ALG13, MET, PHTF2, SLC6A15, ZMYND11, PTPRF, ANAPC5, GNB5, PTPN14, ARF4, DCBLD2, PSG6, CPNE3, RC3H2, TRIO, PTBP1, RABEP1, WDFY3, PSG3, ARL6IP5, ALCAM, FERMT2, TPD52, VDAC1, ENG, PIP5K1A, PAPSS2, LYPLA1, CDC73, MTUS1, IL32, PPP4R3A, PNO1, SRPRA, TLK1, CAVIN2, CAMSAP2, STIP1, ARHGAP35, SLC4A7, FAS, WIZ, NID1, AGPS, ACOT7, NUPR1, POLR2E, ANP32A, RAB14, GDE1, ELL2, SGPP1, HERC4, MPDZ, APPL2, GLUL, RIPK1, MAPKAPK2, TPM1, IDH3A, HMGA1, TFDP1, SMARCA2, NAA35, SERINC3, PRP4K, MANEA, USO1, YWHAB, MT1E, ELF1, FLI1, GART, TNFRSF21, DMD, QKI, ZNF22, SDHC, PREPL, RAPGEF2, UBXN4, MMP14, SLC16A1, TMED2, SH3BP4, BUB3, SEMA3C, TLE4, UBE2G1, ACVR1, HNRNPC, LRP8, CCT2, HPCAL1, WDR1, ARHGDIA, ZNF148, POLDIP3, UBE2G2, CCDC88A, NBN, AP2B1, IFI27, ITPR2, DDX3X, AMD1, CLPTM1, HSPG2, IQGAP1, STX3, ARF1, OSBP, NFYA, EZR, CALM1, ATG5, AASDHPPT, TMBIM6, ECE1, ME2, NRAS, GRAP, MBTPS2, SCAMP1, SSR1, CSTF2T, NOLC1, GFRA1, DNAJC10, RIOK3, SH3BGRL, SLC9D1, FADS3, F2R, PTBP3, PSEN1, HSPA13, EIF4G1, MCL1, CDC5L, CCPG1, SH3GLB2, APLP2, TGOLN2, PAK2, NAA15, GLG1, TTC3, SLC1A4, TNFSF18, RAB1A, PLEKHB2, PLAA, GLIPR1, GLUD1, SLC25A36, GASK1B, BRCC3, TCF4, ERLIN1, STS, FNDC3A, USP1, ENO1, LARP4B, SMAD3, ELK3, RAB23, WNK1, AZIN1, SMAD5, MLLT10, YBX3, SEPTIN11, VEGFA, AKT3, VPS41, ETS1, ASNS, VAC14, TGFBR2, MARCHF6, SOAT1, VAMP3, RHOBTB3, MT1M, GGA3, ATP13A3, IL13RA1, SOS2, TMEM260, CAPRIN1, GNB1, CANX, CDH2, MYO6, ZFY, TPP1, FAIM, NUDT4, LSM12, ABCF2, TGFB2, APBA1, C3orf52, SMPD1, RPRD1A, BICD2, CD46, SLC11A2, U2AF2, LRRFIP1, SENP3, TPP2, TNFRSF10D, SIRPA, TBL1XR1, RCN2, CAVIN1, KPNA4, SRGN, CLDN1, CSNK2A1, TM9SF1, CLIP1, AOX1, JAG1, USP34, CHMP2B, ADH5, METAP2, IDS, STAG2, EML4, ATP6V1C1, TP53, SCYL2, ZFR, RAD23A, SLC6A8, PLXNA2, CFLAR, DDX18, TMEFF1, SYNCRIP, LRIF1, ZEB1, PCK2, WTAP, MFSD6, KIDINS220, DCTN4, ASPH, SPAG9, HSP90B1, SOCS2, DUSP3, TAF9B, RALB, PLD1, UBE4B, MACF1, CBS, GATC, LIPG, SYPL1, F2RL1, ATP6AP2, NCKAP1, UTP3, PPP1R12A, TMEM259, TXNIP, GMFB, RERE, OSBPL8, GGA2, API5, GSPT1, SS18, ATP1B1, CYB5B, CTSS, GLUD2, GTF2F1, LEPR, COL5A2, PLOD2, POLG, TPM4, PDLIM7, UBE2K, ADD1, G3BP1, DCTD, FBXW11, LBH, AKAP13, ITGB4, GCLM, AIDA, COMT, SAV1, CRK, HSF1, TOR1AIP1, MAP1B, YAP1, LIMS1, ZWILCH, IL1A, YBX1, LMAN1, SRRT, CCDC6, TSPAN3, UGCG, USP10, EID1, CSNK1A1, ILRUN, SP110, THBS1, MED20, PON2, COL4A1, DNAJB4, ACLY, CLDN11, KLHL7, ARF3, ITPR3, TRAM1, TFAM, EDEM3, BCL2L1, EMP1, CYB5R4, NUDT21, HSPA9, LAMP1, UTRN, EPHB2, SLC26A2, SKIC3, HIPK2, MAT2A, RDX, RAB5A, BSG, TES, KCTD20, MCFD2, IFI16, ORC5, TIA1, GPR137, PRKCH, S100P, SQLE, CBFB, ATP6V1A, UBE2D3, OGT, PANX1, SLC29A1, SRPK1, DKK1, VCAN, PRKCI, MBTPS1, NF1, GBX2, CCL2, SLC35A2, MAGT1, NPTX1, CD58, CALU, MYOF, LARP4, CLINT1, KIF5B, SPSB1, KCTD5, KDELR1, SNAP23, PAPPA, TAGLN2, GSE1, NFYB, ROCK1, CDV3, MBNL2, B3GNT2, SPTBN1, NFAT5, UFL1, UBE2W, RNF14, BCLAF1, RPE, HNRNPR, NFYC, GPR176, TFRC, SLC7A11, PCBD1, TMEM41B, RBM25, SEC23IP, TUBGCP2, LUC7L3, MOB1A, SMG1, STAM2, MMP1, STX16, FEM1B, HSPD1, IGFBP5, RNF146, SPOCK1, GRB2, HSPH1, IGF2BP3, PLPBP, KLHL9, ROCK2, MT1X, PXN, XPO7, NUMA1, DCLRE1C, AP1S1, RASA1, DNASE2, MBNL1, PTGS2, ANKFY1, ATP2B1, PIGC, KPNA6, CEACAM1, ZNF532, DLAT, FAM120A, FOXJ3, SLC7A1, EIF3A, PSME4, HADHA, DCAF7, MTMR1, TM6SF1, SCAF11, LIN7C, WWC2, HDGFL3, PARVA, SYNJ1, FLRT2, PLPP3, SCP2, DIMT1, FBN1, BACH1, RBMS1, DHX9, PRPF6, ARF6, TSN, APBB2, STC2, MAGOH, ICAM1, ZFHX3, NONO, PSPH, IGF2R, PWP1, CCND2, TWSG1, UBA6, M6PR, CCNG2, SCARB2, HNRNPH1, GDI2, RAB3B, NRCAM, DSTYK, CREBL2, PRPF40A, TNFRSF10B, PAFAH1B1, GM2A, YWHAE, CALCRL, IL6ST, PEA15, PTMS, ZMYM6, SNRNP27, SHC1, ITGA6, PDE4B, EIF5A, C6orf62, EMCN, GSN, KPNA3, PKN2, ADAM10, RHOQ, CXCL8, NIBAN1, PRNP, MCM4, PERP, PALM2AKAP2, GLYR1, NCOA3, CDK17, SPAST, LOXL2, ABCC1, NFIB, PVR, FXR1, SRSF1, SKAP2, RAB5C, TRIM23, RNF115, ARL4C, SPIN1, POT1, MCM3AP, LAPTM4B, PPIF, TCF25, PRKAR1A, MAX, SERPINB9, CALR, USP46, LYN, PDE8A, TOX4, CYP20A1, ANKRD12, MARCHF7, CHD4, CDC42BPA, GOLGA2, TCF7L2, FUCA1, UBE3B, SEL1L, RYBP, PPFIA1, SZRD1, SAR1A, UBE2H, RGS4, UBE2N, NRP1, TWF1, PGRMC1, SYNM, EPRS1, PIK3CA, WAC, PDP1, PTPN11, ENC1, OGA, GOT1, ZKSCAN8, ERC1, ADGRG1, MGAT2, TRA2B, ANXA3, SEC63, SEC23A, POLR2K, ANGPT2, MFNG, MCTP1, NCK1, ZFPL1, HSP90AA1, MAF, SLC16A3, BMAL1, BEX4, EXOC5, OSBPL1A, NNT, MAP1LC3B, ILF3, CCNA1, EIF4E, TMOD3, LSS, GNS, TRAK1, EPB41L3, TAB2, CD164, RNF13, TRRAP, PICALM, TNFRSF10C, AGA, QPCT, SELENOT, CALD1, PHACTR2, CLN5, ATP6V1G1, MAP2K2, FN1, FHL1, ABCA1, BAG2, FZD6, SUSD5, ZNF281, PRPF4, RRAS2, DEGS1, PTPRR, TMEM230, MICAL2, PPP1R2, SPTLC1, ANTXR1, GFPT1, DIAPH1, FKBP1A, DLG1, CTH, SNX3, DESI2, MAPK14, CDYL, NEDD9, BCAT1, ADD3, MAP3K7, LAMA4, YWHAZ, TRIB2, ACTR2, MED6, CELF2, FGFR1, MAPK1, SELE, PCYOX1, DPYSL3, EIF1AX, CHMP1B, ASF1A, PTPRB, NETO2, DDA1, KDM6A, MAPRE1, SRP72, PCDHGA3, CAPN7, PTP4A1, MPZL1, SERPINB2, ANXA4, PLAU, DAPK3, ABI1, PTPN12, OSMR, SEC14L1, TPR, MAN1A1, YY1, STX7, MAP3K2, ZC3H15, ASAP1, RBFOX2, TOP1, TLR4, CYP51A1, ACBD3, HIP1, DOCK9, NFATC2IP, CLIC4, NAB1, TBX1, SRSF10, B4GALT1, ESF1, DGKA, CREG1, LPP, YKT6, MDFIC, SMC3, ITGA4, TSPAN12, CDC27, FKBP15, NUP50, WASHC4, MARCKS, BLTP1, SEPTIN10, HS2ST1, IKBKB, SOS1, PPFIBP1, HIPK3, COPA, BNIP3L, KLF7, EPB41L2, SORBS3, ARFIP1, RANBP9, DEDD, NUCB1, TFG, LIG4, MAP4K5, ITGA2, WSB1, COMMD10, EPAS1, ST6GALNAC4, DAZAP2, PRKDC, UBE2J1, RNFT1, CEP170, MACROH2A1, EXTL3, NMD3, SPRY2, MEF2A, RYK, TJP1, RAC2, ELP3, SEL1L3, GTF2I, RASA3, PAPOLA, BCAP29, CPD, ITGB3, CD44, RAB6A, TRIM27, HPS5, NEDD4, G3BP2, SLC33A1, ARFGEF1, IFNGR1, NBR1, AKIRIN1, FGF2, KITLG, TGFB1, PTK2, TUG1, RELN, SLC30A1

Column: 41467_2022_32782_MOESM5_ESM.xlsx-S1-Unnamed_4
Caption: Interestingly, FAP was recently identified as a marker specifically expressed by BC CAF-S**1**  Supplementary Data 1
Genes (225): NOX1, CXCR5, HYLS1, LAX1, CPD, RGS1, SCN3B, RASGEF1A, DKKL1, RGS10, SLC22A15, CDK19, PKD1, TTLL1, SLC41A3, CCR8, ITGA1, TTC39B, CD72, FBXL8, DNAJB14, ITGAE, GRAMD1A, MGLL, SKI, TTC28, EXT1, NSUN4, SSH2, SMYD3, PLAU, DHRS3, OSGIN1, MYLK2, NT5E, COTL1, B4GALT1, ADAM19, BNIP3L, ECE1, HABP4, LRP5, BACH2, UGT1A1, SPATA13, KLHL24, TSC22D1, MAP4K4, DUSP2, IRF5, GPR68, EPB41L2, B4GALNT4, NRARP, RNF213, PPP2R2C, SLC26A11, CEP85L, CD44, TIAM2, PRKD2, SORL1, PAK1, TGFBR3, CD81, CCL1, RAB37, UST, CXXC5, MTMR7, CITED4, KCNIP2, HBP1, MAN2B2, IFITM3, DAPP1, TSPAN32, SOAT1, RMND5B, RBPJ, MTHFS, NEBL, IGF1R, CD7, NFAT5, RGS16, GPR155, BCL9L, CREBRF, NINJ1, JAKMIP1, PTPN6, CARNS1, TEC, ITGB7, NCOR2, ITPR2, LTB, CERK, XYLT1, TCN2, TGFB1, VIPR2, GRINA, YPEL1, GNE, SPATA6, CD74, IFFO2, ISG20, CAMKMT, ZFP36L2, CCPG1, CPEB4, PDK2, CAPG, SIDT1, GPR183, VAT1, KIFC3, CALCOCO1, IRF2BP2, N4BP2L1, ARRDC4, ASIC3, SCPEP1, SSBP2, TESPA1, PACSIN1, SUSD2, CDH1, SKIL, CD96, ACSBG1, GM2A, RARG, CARD6, KIF21B, AKAP13, DUSP4, ATP10D, ZFP1, VPS54, PIP5K1C, MOB3B, ARRB1, BCL6, GNA12, CHAD, LPAR6, SIK1, KLF10, CRTAM, PMEPA1, CXCR4, ABHD4, TPP2, YPEL3, GPR34, ZBTB20, AGPAT5, CD3E, BMPR2, ACVR1B, LDLRAD4, GPBP1L1, MAPKAPK3, RNF149, NRP1, CPT1A, LGALS3, SCN1B, GRN, CDKN1B, SMAD7, GCH1, S100A4, INPP4B, SPSB1, ADAM10, S1PR3, TIPARP, FZD7, LPXN, PRKRA, MAN1C1, KCNN4, SUOX, CX3CR1, PIP5K1B, HSD17B11, SLC27A6, CISH, BMF, VKORC1, SRC, ZDHHC20, TMEM59, HOPX, NEK7, JAK2, CEMIP2, DZANK1, IPCEF1, RNF122, NEURL3, ZMIZ1, KIT, CXCR3, MICAL1, ACVR2A, PRDX6, ANP32A, TIMP2, GOLIM4, FBXL20, KDM6B, HGSNAT, GPAA1, SNRK, SERTAD4, ABLIM1, OSBPL1A, RNF167, MYO1D

Column: 41467_2022_32782_MOESM5_ESM.xlsx-S1-Unnamed_5
Caption: Interestingly, FAP was recently identified as a marker specifically expressed by BC CAF-S**1**  Supplementary Data 1
Genes (114): E2F7, CDC6, ANLN, NUSAP1, GTSE1, GINS2, PTTG1, KIF23, CISH, PBK, MKI67, CDK1, BUB1, ASPM, CSF2, PRC1, HJURP, ECT2, MTFR2, KIF2C, BRIP1, HELLS, LRP8, SPC25, NUF2, MND1, NCAPG, CDT1, CDCA5, KNL1, CDC20, CENPA, UBE2T, CCNB2, PSAT1, SKA1, CDCA3, MAD2L1, TRIP13, CCNE2, OIP5, BIRC5, KIF15, CDC45, LTA, MCM10, FOXM1, BUB1B, CENPW, TYMS, DEPDC1, TOX2, ZWINT, KIF11, DHCR24, CDCA2, TTK, AFAP1L2, PRR11, CEP55, POLE2, KIF4A, NEK2, DPF3, TK1, UHRF1, E2F8, KIF18B, CDCA8, GPR82, STIL, RRM2, CENPU, SACK1D, CDKN3, LIF, RAD51, TOP2A, POLQ, CHEK1, UBE2C, AURKB, DLGAP5, GGH, HMMR, DPP4, KIF14, CDCA7, CENPF, CENPE, MELK, CEACAM1, LTB, PCLAF, GEM, SHCBP1, STYK1, DSCC1, NCR2, KIF20A, STMN1, TPX2, CCNA2, RNF157, SOCS2, CCNB1, DTL, CKAP2L, SLC27A2, APOBEC3B, NCAPH, AURKA, GINS1, DEPDC1B

Column: 41467_2022_32782_MOESM5_ESM.xlsx-S1-Unnamed_6
Caption: Interestingly, FAP was recently identified as a marker specifically expressed by BC CAF-S**1**  Supplementary Data 1
Genes (1201): MYH2, GLIS1, TLN2, CTSK, TTC39C, BDKRB2, TPBG, TMEM39A, ADD3, NKD2, GASK1B, UBXN4, CD276, CLDN14, HMCN1, CD99, ARHGAP28, ARCN1, RAP2B, GRIP1, SRPRB, PYGO1, POLR3G, NALCN, MXRA5, RASSF2, TNXB, FMN2, GREB1, TRIO, PTGS2, RASGEF1A, CCDC39, LMCD1, ABCA8, LMAN1, DGKI, LMO7, NBPF15, UBD, EGR2, MITF, LOX, FKBP9, RCVRN, ARHGAP21, ZNF521, RNF170, FBLN2, SLC31A2, SDK1, CORO2B, RAMP2, PDGFD, GSE1, HRH1, LRRC20, RBP5, PLTP, GFRA1, OMD, ADAMTS16, ANG, NXN, KCNK15, SLAMF8, IL20RB, SPCS3, PTTG1IP, PLPP3, RNF144A, MFAP2, GXYLT2, ADAM22, SLC22A4, NSMAF, P3H4, PFKFB3, WNT5A, IRF4, CEP112, RPN1, KCTD12, LRRN4CL, KDELR3, WSB1, CHL1, ARHGAP20, NPC2, NAV3, PCSK9, ADAMTS3, C3AR1, ST6GAL2, CES1, SMO, FER1L5, INSIG1, RAB9B, TYR, APCDD1L, ADAMDEC1, RCN3, CPXM2, PLEKHH2, MEDAG, KCNIP1, FLNB, TNNT3, AKR1C2, ZFP36L2, LDHD, CASP10, APOL4, MAPK7, CST2, MMP28, OSTC, KIT, SKIDA1, CLDN2, PCNX2, TEK, JHY, SUSD3, HSD17B6, ZC2HC1B, SPTLC3, SNCAIP, SERINC5, S100A13, ASPN, NPTX2, CDH2, PARP4, ITGA11, ACTR3B, CLSTN3, RTL3, LOXL1, LSAMP, GPR85, GLIS3, PODXL, PRTFDC1, TMEM176B, MAP4K4, BST1, COL6A3, OXER1, ASS1, PCOLCE2, HTRA1, MFAP5, FLG, IGDCC4, ZCCHC7, CCDC7, DIO2, CCN1, MCOLN3, POLR1A, PREX2, MEIS3, HAND2, PLEKHA6, CCN5, UCHL1, CFAP44, CCDC125, PLA2R1, FMNL2, PRKCI, ERG, APPL2, FOXP2, ANKRD2, CCDC71L, KLK4, TSHZ2, NOX4, TNFAIP6, KIF26B, LUM, FKBP14, ANGPTL2, ADAMTS12, C6, EMB, NKX3-2, PTPRD, CXCL1, SPEF2, FAM216B, PLAU, KERA, SSR2, RAB40A, PRDM6, DCX, SPIRE2, MYH13, EPB41L3, CMTM8, VSNL1, CTHRC1, TBC1D30, CDCP1, CMKLR2, C5orf46, HS6ST2, WASHC2C, PSAP, LAMA2, PRDM5, CYS1, SLC16A6, PGBD4, CCNA1, ARL1, ALDH1A3, XG, DPYSL3, MMP13, F3, LRRC15, MGST1, POU2AF2, FAT4, C3, SLC19A3, VDR, FGFRL1, PTGFR, EGFR, NRIP1, FZD1, IGF1, IL17RB, TMBIM1, NUCB2, LRRK2, TMEM167A, PDE4B, GPR173, SLC20A1, CENPC, KCTD16, ABCA6, RCAN1, SYK, NAV1, ABCC1, VWCE, SPON1, CLDN10, PIM1, FGD3, NNMT, SRPX2, RHOBTB1, PKD1L2, ARAP1, AKNAD1, CILP, FICD, PDGFRA, BCHE, AKR1C1, GULP1, MOXD1, SEMA3A, PIEZO2, PPIC, TGFBR1, FRMD6, RGS4, IL20RA, TLR1, ADAM12, GLI3, ME1, CDON, CNIH3, ELMO1, FAP, CH25H, GALNT10, TENM4, MMP1, ABL2, P4HA1, FAM180B, PAPLN, CNTN3, HEXA, PGM3, ABCB5, PLAUR, LRP1, PDZRN4, BZW1, LACC1, FUT8, MRC2, GPR153, MYOC, PTPDC1, CCN4, ACO1, SNX22, NOTCH2, CASP4, CNTN1, DIP2C, GAL, ACSL5, MAN1A1, CCIN, ARHGEF26, CXCL12, IRS2, CREB3L1, ARHGEF4, ZNF582, AIM2, C7, ISM1, IGFL2, EMILIN1, C1S, MYO3B, MARCKS, SIMC1, FAM180A, ELN, ABCA10, IL18R1, SLC41A2, ANKRD36, DBN1, TFPI2, CNTN4, KLHL4, F13A1, CDO1, GFPT2, TAC1, TGM2, CXCL14, ANXA5, EFEMP1, RNF115, RNF149, DERL3, SLC6A6, SLC7A8, TCF12, CFAP57, NINJ2, EVA1A, TLR4, FBLN5, SLC19A2, COL4A4, CALHM6, BMP7, SVEP1, FST, SLCO2B1, SEC22B, PLXNC1, GJB2, WEE1, LRRC61, CBLN3, MAFB, PMP22, ARMH4, PRICKLE1, INHBA, DDX60, SESTD1, ENPP6, FHAD1, TSHZ3, GOLM1, SMPDL3A, ALPL, GPX8, SLC2A5, MMP3, MAGEL2, ABCA9, ERMN, HEG1, ZFP64, PYGL, GUCA1A, SPON2, THSD7A, CXCL13, ANKRD28, GDF6, CMTM3, CAVIN4, MYH4, LGALS3, GOLM2, BMPER, ARFGEF3, LUZP2, CYBRD1, ALDH1A2, PCNX1, RTN4, TAS2R19, DOCK4, PDGFRL, BHLHE41, FLNC, CTSH, ADAMTSL4, KREMEN1, SEL1L3, SOAT1, CRY2, TCFL5, CLCN4, LHFPL2, CHST15, GRIA3, ANTXR2, ADAMTS17, PRNP, ASAP3, RGS22, BHMT2, CILP2, RUBCNL, FOXF2, TLL1, UTP15, ADAM23, CCL13, ANKH, SLC7A7, TNN, CALU, NECAB2, FDCSP, CELF2, SALL4, FGD5, CLN8, PTX3, F2RL1, XIRP1, ITGB5, LRFN5, ABI3BP, DHRS3, TMEM132C, HSD11B1, OTULINL, ISL1, BEND7, EFEMP2, CPZ, FZD8, VGLL3, SNX9, CEMP1, LONRF2, PCSK5, VIT, KDELR2, PRG4, NR2F1, NFXL1, DSEL, IGFBP6, INMT, JCAD, AOX1, RECK, IKBKE, SHE, GGT5, CTNNAL1, ANXA2, MSANTD3, FOSL1, SYT7, SGK1, COL3A1, GNPTAB, FIBIN, SLC38A4, TNFSF11, FGF9, GALNT12, MAGI2, ABCC4, NME8, SPSB4, FAM3C, WNT5B, FMOD, GPR137B, LONRF3, CRLF1, SMIM3, ZNF792, LPAR4, PDZRN3, RAB28, COL8A1, ANK2, DCAF12L2, GAREM2, HHATL, PM20D1, SLC35G2, COL11A1, DRP2, NT5E, TM6SF2, GRM5, PLEKHG1, ARHGAP19, GREM1, ARSL, ADH1C, CD109, CADM3, COL8A2, TWIST1, SLC25A32, ZNF385B, MDK, CEP76, AADAC, F2RL2, LIMK1, TCN2, FHIP2A, ADAMTS2, STEAP2, SPSB1, FGF14, VCAN, NEGR1, KIAA1549L, DNM1, GDF10, MAP1LC3C, HNF4G, RASGRF1, SH3BGRL3, OLFML3, LRRN2, MID1, ARL2BP, GPC3, SVIL, TMEM255A, NLRP9, GLIPR1, LXN, NBPF9, DENND2C, PCDHGA7, FBLN1, COL1A2, CCR1, RORA, P2RY1, FGD6, CCDC152, USP53, BBOX1, CHRDL1, MYL3, B4GALT1, IGFN1, ACTR3C, PLIN2, SERPINE1, MDFIC, FAT3, COL1A1, SLC44A1, DAPK1, KANK4, GREM2, AP3S1, ZFPM2, HRNR, RELL2, SFT2D2, MPZL1, ARNT2, YIPF5, GLT8D1, ZNF469, NRP2, TRABD2A, DCN, GAP43, FGL2, PCDH7, EVI2B, PLXDC2, CHI3L2, ATP6V1B2, AKR7L, RASGRF2, MYH8, GLIS2, C22orf23, SCARA5, SGCD, SNX2, MOV10L1, ASPHD2, ZNF208, TFG, LPCAT2, CPXM1, TIMP3, ARHGAP12, TANC2, FGF11, FAM184A, LIPG, ZFHX4, CCDC93, HMGA2, BEAN1, SNED1, AKR1C3, COL15A1, TPST1, BNC2, PLBD1, FGFR1, PMFBP1, NPR3, C1GALT1, PTPRN, STON2, C1RL, ZCWPW2, ADAMTSL1, FNDC1, CGNL1, RPS6KA2, F2R, QPRT, XPNPEP2, SH3PXD2B, ACSL1, NRK, PAM, SASH3, FZD3, RETREG1, FOLH1, ASTN1, COL5A2, SYNDIG1, ITGA5, CLIC2, ITM2A, ADM, ROR2, STK17B, EHBP1, ADH1B, GALNT13, MEGF10, ST6GALNAC5, SLC1A7, IGSF10, P4HA2, SRGAP1, CNTNAP4, BEND6, SLC12A8, SPHK1, TNFSF13B, MCUB, DPT, MAPK6, PDE10A, GPX7, CD177, GJA1, SNX30, HECW1, LAMP2, CYP11A1, CLMP, TGFBR3, APOD, DCHS1, PLBD2, GTSE1, AMPD3, AGTRAP, CYP1B1, GREB1L, THBS4, GLI2, CNIH1, PCDH18, KIAA0930, ADCY2, PPIB, PTPRH, SLC24A3, PLIN3, CASP12, SLITRK4, DNM3, SCRG1, RND3, IPMK, PAQR7, DSG2, NEXMIF, RELN, ADGRD1, TREM1, PLAGL1, CD55, NBPF1, THBS2, S1PR2, CFH, CYP21A2, DCTD, CENPW, LRP8, IL1R1, GABARAPL1, ZNF474, CXCL9, MNS1, IL7R, SH3PXD2A, SEPTIN6, LPAR1, AFDN, VASH2, PI16, GNG2, SOD2, KIAA1755, ZNF117, CDKN2B, PLXNA4, SEC31A, CCL11, S100A16, BHLHE22, PRELP, CLIP4, VWA5A, SOCS5, NTMT2, SRPX, TIMP2, RORB, TRIP10, ACOT4, FAM20A, GRIA1, PID1, FCER1G, ATP11B, CCDC80, SMCO2, ZCCHC18, SCG2, COL6A1, CES4A, TMT1A, TMEM98, TMEM117, GCH1, GPNMB, INSRR, SFRP4, PGM1, S100A10, ARL6IP5, TDRD10, CAPN6, ISLR, MMP19, CEP170, GRP, DUOX2, NHSL1, CCDC8, ALDH1L2, CACNA1G, HACD4, SCN9A, KLK1, SULF2, COLEC12, STMP1, ATP6V1C2, SEMA3D, ADGRL4, RSAD2, PCDHGA2, SSR3, LEPR, WNT11, C1R, TTC3, SELENOP, CEMIP, PLEKHA5, HSPA12B, BMPR1B, TLE4, PTGDS, MORC4, C8orf76, IGFBP3, ASPH, CCN2, EPHB2, LRRK1, PRSS12, CDH11, PWWP3B, DMGDH, SALL1, CPEB1, FAM114A1, SLC22A3, USP32, MFAP4, CNKSR3, SYTL4, GPR68, SEPTIN11, LNX1, WASF3, BPI, BLOC1S6, ZNF106, BMP4, MECOM, BDKRB1, BICC1, ZNF385D, FHOD3, SLC66A3, B3GNT9, SRRM3, WWTR1, SLC9B2, DPEP1, REPS2, VEGFD, GSTM5, CPQ, TBX5, MXRA8, GAS7, SLC1A3, C14orf132, FGF7, CD63, GALNT5, ADH1A, MMP12, RARRES2, SERPINE2, CADPS, ZNF665, FMO1, SSC5D, SAT1, CLIC5, RGCC, TNFSF14, RGS17, FOXN3, CIBAR1, EMCN, RSPO3, PCSK1, PDLIM4, GALNT15, SLIT2, MRPL17, PDPN, PCDHB10, LARP6, TMF1, C1QTNF3, COL12A1, ADCY7, SHISAL1, PLOD2, CD68, PCDHGA6, STK32A, LTBP2, ARF4, LAPTM4A, MMP11, SPATA18, TMEM176A, SERPINF1, PRDM8, OR52N4, CPVL, PRRG3, RAI2, SC5D, GATA6, ALKAL2, TMEM45A, NUMBL, PSD3, PAPSS2, FZD2, DKK2, RASL11B, SCG5, ANTXR1, RIN2, KIF7, RAI14, CRABP2, VAT1, KRT222, FYN, CTSW, NTM, RASSF8, COL6A6, PPP3CA, FAM43B, HAS2, ELAPOR2, CRMP1, DIPK2A, CCL5, ITGBL1, ARRDC3, SLC35B2, ANXA1, PLA2G2A, CST1, ATP6V0E1, GPR84, TNFRSF8, GNA14, PODN, EPYC, FOXO1, PTGES, ATP6V0D2, CEP128, PTGFRN, PRKD1, CD34, CARD6, GP1BA, GLRB, GNS, DPP4, SFRP1, TNFSF10, ALDH1A1, DPYS, TXNDC15, HS3ST3A1, PPFIBP1, DCSTAMP, TMEM169, FN1, WT1, FBN1, LIMA1, KCNK1, TOX, AHNAK2, RSPO1, CTSB, TECTA, ZNF415, PLEKHA7, EGLN3, RDH10, NCR3LG1, PRDX4, PDP1, DSE, RNASE4, GLT8D2, ARL4C, SERPING1, RARRES1, LRRN1, QPCT, SH3BP5, ST3GAL5, BDH2, CAPRIN2, CLVS1, SSR1, DTX1, TK2, PTGIS, H6PD, RAB27B, FAM107A, COL16A1, SLC13A3, PCDH19, CNKSR2, VTN, IRAK1, APOL1, KCNN4, MILR1, CST4, VEPH1, STX19, SDC1, MEOX1, STEAP1, HAS1, STMN2, ABLIM1, SLC38A6, PKIA, SLC24A2, STARD5, CYP7B1, TGFBR2, IL11RA, FLRT2, IL33, CFD, CYP27C1, DGKE, ATOH8, CDH23, WNT2B, TAFA5, HAPLN1, OGN, MATN3, PCDHGA4, SHISA2, TTLL3, MTERF4, C16orf89, RTL1, DAD1, COL10A1, TMEM243, MYH3, SPATA22, SFRP2, RUNX2, TTC23, COMP, CMKLR1, BICD1, PLPP1, JAM2, TNFRSF9, MAGED1, DACT1, NEK6, PALLD, DRAM1, UST, CD8B, METTL27, SEMA4D, AADACL2, DEPDC7, LOXL4, KCNJ6, USP44, GNPDA1, LSP1, ARL10, COL5A1, DAB2, ABTB2, GALNT1, KCNK2, LRRC2, DENND5B, PPL, TLL2, CBFB, ENC1, NTRK1, PLCXD3, COL4A3, BASP1, PDE7A, MCC, PYHIN1, PTPRM, MYH10, ZNF391, MAN2A1, DYRK3, DTX4, SLC17A5, VKORC1, PLPP4, PTHLH, ASIC1, ANKRD65, FGF10, NLGN3, NEDD4, STT3A, CRYM, RGS2, GABRB2, TNFRSF1B, DYNC2H1, THSD1, CTSL, TMEM163, IRX6, GAS1, ZNF354C, TAMALIN, SEC16B, EMP1, FSTL1, LRRC17, CSMD2, MMP14, SIRPA, IL16, AGPAT4, FKBP11, CLDN11, HTRA3, CDK14, TNFSF4, NALF1, FHL2, ADAM33, AEBP1, SPOCK1, HECW2, DEPTOR, TNFAIP2, SORCS2, SH3D19, ZDHHC9, ABCA1, TUB, MMP2, BOC, CLEC2B, WNT2, CLIC6, MBP, GLCE, LY96, MUSK, POSTN, FTL, P4HA3, HSD3B7, NDRG1, CFHR1, UAP1, PNMA8B, PRKG2, KCNE3, PMEL, ZEB1, JPH1, SMPD3, SHCBP1, ENPP1, CYB5A
